Gene lists read by software from the paper's tables and supplementary files (Rummagene). Names were converted to human gene symbols, whatever the organism studied; row order is not kept.

Genes (35): ATM, ATP1B2, BET1L, C11orf65, CDC42, CIMAP1A, DNAH2, FGFR4, FRYL, GREB1, KANK1, MCM8, NEK10, NLRP6, POGLUT3, POLR2A, PSMD13, RIC8A, SCFD2, SENP3, SIRT3, SLAIN2, SLC4A7, STN1, SULT1B1, SULT1E1, SYNE1, TERT, TMEM256, TNK1, TNRC6B, TP53, UGT2A1, WNT4, WT1
Column: 41467_2018_5428_MOESM5_ESM.xlsx-Sheet1-Gene
Caption: Europen descent. The Icelandic GWAS consists of 6728 hospital-based, histologically confirmed leiomyoma cases and 12**4**  Supplementary Data 2

Genes (15): ATM, BET1L, CDC42, CIMAP1A, FOXO1, GREB1, KANK1, MCM8, NEK10, SCFD2, STN1, SYNE1, TERT, TNRC6B, TP53
Column: 41467_2018_5428_MOESM12_ESM.xlsx-Sheet1-Gene
Caption: identified 51 out of 438 variants that intersected with H3K27ac marked regions (Supplementary Data **11**)  Supplementary Data 9

Genes (59): ACAT1, ACTRT3, ADSL, ATM, ATP1B2, BET1L, C11orf65, CDC42, CIMAP1A, CUL5, CWH43, DMRT1, DNAH2, EXPH5, FGFR4, GABRG1, GREB1, HK3, ITPR1, KANK1, KCTD8, LNX1, MCM8, MRTFA, NEK10, NIPAL1, NLGN2, NLRP6, NPAT, PDGFRA, PDHX, PGBD2, PLSCR3, POGLUT3, POLR2A, PSMD13, RIC8A, SALL1, SCFD2, SGSM3, SIRT3, SLAIN2, SLC4A7, SOX15, SPATA18, STN1, SULT1B1, SULT1E1, SYNE1, TERT, TNFSF12-TNFSF13, TNRC6B, TP53, UGT2A1, UIMC1, WNT4, WRAP53, WT1, ZNF346
Column: 41467_2018_5428_MOESM7_ESM.xlsx-Sheet1-Gene
Caption: from Iceland and the other from the UK Biobank (UKB), using a total of 1**6**  Supplementary Data 4

Genes (16): ATM, BET1L, DMRT1, FOXO1, GREB1, KANK1, MCM8, NEK10, SCFD2, SIRT3, STN1, SULT1E1, TERT, TNRC6B, TP53, WT1
Column: 41467_2018_5428_MOESM6_ESM.docx-0-Gene
Caption: from Iceland and the other from the UK Biobank (UKB), using a total of 16,**5**  Supplementary Data 3

Paper: PMC6128903
